Paper: PMC4102618
Source: Rummagene, which extracts columns of genes from supplementary tables. Genes are given as human symbols even where the study used another organism, and not in the table's order.

Column: v1.xml-Table_4-Gene
Genes (15): IL1R1, IFNG, IL4, IL1R2, IL1B, IL17A, TNF, IL13, IL6, NFKB1, CXCL8, IFNGR1, NFKB2, IL10, IL2
